Paper: PMC4696063
Gene lists read by software from the paper's tables and supplementary files (Rummagene). Names were converted to human gene symbols, whatever the organism studied; row order is not kept.

Column: v1.xml-Table_1-Gene
Genes (5): PLCE1, UCP3, CASP8, MBL2, TDG
